Paper: PMC4030889
Source: Rummagene, which extracts columns of genes from supplementary tables. Genes are given as human symbols even where the study used another organism, and not in the table's order.

Column: biomolecules-03-00143.nxml--Gene_Symbol
Caption: Y RNAs are able to recruit various RNA-binding proteins in a loop-dependent manner (see **Table 1**)  Y RNA binding proteinsSSBTROVE2nuclear export,RNA quality controlAPOBEC3GNCLPTBP1HNRNPKIGF2BP1PUF60
Genes (8): RO60, APOBEC3G, HNRNPK, PTBP1, IGF2BP1, PUF60, SSB, NUCLEOLIN
